Paper: PMC5771840
Gene lists read by software from the paper's tables and supplementary files (Rummagene). Names were converted to human gene symbols, whatever the organism studied; row order is not kept.

Column: v1.xml-Table_2-Gene
Genes (6): INF2 MYO1E TRPC6 NPHS1 NPHS2 WT1
